Paper: PMC7507305
Source: Rummagene, which extracts columns of genes from supplementary tables. Genes are given as human symbols even where the study used another organism, and not in the table's order.

Column: MGG3-8-e1374-s003.xlsx-Sheet1-Gene_name
Caption: revealed 186 variants in 63 minor introns, found among 58 MIGs (Figure 4a; Table **S3**)  Table S3  Click here for additional data file
Genes (58): ALG12 ALG6 ALG8 AP4M1 BIVM-ERCC5 BRAF CACNA1A CACNA1C CACNA1D CACNA1H CACNA1S CACNA2D1 CAPN3 CDK5 CLCN7 COL4A3 CUL4B DCAF4 DIAPH1 DNA2 DOCK2 ERCC5 FHIT HAL HARS2 HMBS IFT74 LAGE3 MYH9 MYO7A OCRL OXCT1 PALLD PEX16 PLCB1 PTEN RAF1 RINT1 RTTN SCN10A SCN1A SCN2A SCN5A SCN8A SCN9A SLC12A5 SLC12A6 SLC9A6 SMC3 SMS SRP72 STK11 TBCE TMEM107 TRAPPC2 TUSC3 TXNRD2 ZDHHC9

Column: MGG3-8-e1374-s004.xlsx-Sheet1-Gene_name
Caption: in ClinVar, but previously published in peer‐reviewed journals have also been included in Table **S4**  Table S4  Click here for additional data file
Genes (32): ALG6 ALG8 AP4M1 CACNA1A CACNA1C CACNA2D1 CAPN3 CLCN7 COL4A3 CUL4B DNA2 DOCK2 HAL HMBS IFT74 LAGE3 MYO7A OXCT1 PTEN SCN10A SCN1A SCN2A SCN5A SCN9A SLC12A5 SLC12A6 SLC9A6 STK11 TMEM107 TRAPPC2 TUSC3 ZDHHC9

Column: MGG3-8-e1374-s002.xlsx-Sheet1-Unnamed_0
Caption: associated with a total of 753 clinical manifestations recorded in the HPO database (Table **S2**)  Table S2  Click here for additional data file
Genes (224): ACTL6A ACTL6B AHCTF1 ALG12 ALG3 ALG6 ALG8 AP4E1 AP4M1 APPBP2 ARAF ARL16 ARMC9 ATP6V1A ATXN10 BRAF BRCC3 BRF1 C2CD3 CACNA1A CACNA1B CACNA1C CACNA1D CACNA1E CACNA1F CACNA1G CACNA1H CACNA1I CACNA1S CACNA2D1 CACNA2D2 CACNA2D4 CAPN1 CAPN3 CATSPER1 CATSPERT CCDC134 CCNK CCNT2 CDC45 CDIN1 CDK5 CEP164 CEP41 CFAP44 CFAP69 CHD1L CHD3 CHD4 CIBAR1 CLCN7 COA3 COG6 COL4A3 CRNKL1 CRTC3 CSMD3 CUL4B CYBA DCAF4 DIAPH1 DIAPH2 DIAPH3 DNA2 DOCK1 DOCK2 DOCK3 DOCK4 DOCK5 DONSON DRAM2 E2F1 EED EFL1 EIF4G3 EML1 EPAS1 ERCC5 ESRP1 EXO1 EXOSC2 EXOSC9 FHIT FIG4 GBE1 GPAA1 HAL HARS1 HARS2 HFM1 HMBS HNRNPM HPS1 HTT IFT122 IFT74 IFT80 IFT88 INPP5B INTS8 KATNIP KIAA1328 KIF6 LAGE3 LMBR1 LRMDA MAGT1 MAPK1 MAPK10 MATN3 MATN4 MBTPS2 MED23 MEI1 MSH3 MTBP MTHFR MYH10 MYH11 MYH14 MYH9 MYO1E MYO1F MYO7A MYSM1 NAA15 NAIP NR2C2AP NUP107 NUP155 NUP160 NUP205 OBSCN OCA2 OCRL OXCT1 PALLD PARP1 PCNX1 PDE6D PEX16 PHYH PIGB PIGN PLCB1 PLCB2 PLCB4 PLCD1 PLCH2 PLCZ1 POLR2E PPP2R2B PTEN PYROXD1 RAF1 RALGAPA1 RAPGEF1 RAPGEFL1 RASGRP2 RASGRP3 RFX5 RINT1 RNPC3 RPL4 RTTN SBNO1 SCN10A SCN11A SCN1A SCN2A SCN3A SCN4A SCN5A SCN8A SCN9A SETD1A SLC12A5 SLC12A6 SLC44A4 SLC9A6 SLC9A7 SLC9A9 SMC3 SMS SMYD3 SNRPE SOX5 SPAG17 SPEG SPG11 SRI SRP72 STK11 STX8 STXBP5 SYT16 TAF2 TAPT1 TBCE TBCK TCTN1 TCTN3 THOC2 TMEM107 TMEM231 TMEM87B TOP6BL TRAIP TRAPPC2 TRAPPC2L TRAPPC9 TRIT1 TUSC3 TXNRD2 VAC14 VBP1 VPS11 VPS35 WDR11 XDH ZDHHC11 ZDHHC8 ZDHHC9 ZFC3H1
